Gene lists read by software from the paper's tables and supplementary files (Rummagene). Names were converted to human gene symbols, whatever the organism studied; row order is not kept.

Genes (56): AFF3, AKAP9, APOBEC3B, AR, ARID1B, ATM, ATR, BCL3, BCL9L, BLM, BRCA2, CBL, CBLC, CEP89, CHEK2, CLTCL1, CRKL, ECT2L, ELK4, ERBB2, ERCC2, ERCC3, ERCC4, ETV4, FIP1L1, GNAS, HNF1A, IL7R, JAK2, KMT2C, KRAS, MLLT6, MN1, MUTYH, MYO5A, NBN, NCOR2, NFKBIE, NOTCH2, NUP214, NUTM2B, PALB2, PCM1, PDCD1LG2, PPFIBP1, PTK6, RANBP17, RECQL4, RET, ROS1, TERT, TET2, TGFBR2, USP6, ZFHX3, ZNRF3
Column: 12920_2019_504_MOESM6_ESM.xlsx-control_emca_proportion_297-VEP_symbol
Caption: to evaluate the differences between EMCA and NCC or OHRM and NCC (Additional file **6**)  Difference of proportions test. After binning variants into genes, a difference of proportions test was performed across all genes between variants in the EMCA and the control or OHRM cohort. P-values were adjusted for multiple tests using FDR. (XLSX 16 kb)

Genes (49): AFF3, AKAP9, APOBEC3B, AR, ARID1B, ATM, BCL3, BCL9L, BLM, BRCA2, CBL, CBLC, CEP89, CHEK2, CLTCL1, ECT2L, ERBB2, ERCC2, ERCC3, ERCC4, FIP1L1, GNAS, HNF1A, IL7R, JAK2, KMT2C, KRAS, MN1, MUTYH, NBN, NCOR2, NFKBIE, NUP214, NUTM2B, PALB2, PCM1, PDCD1LG2, PMS2, PPFIBP1, PTK6, RANBP17, RECQL4, RET, ROS1, TERT, TET2, TMPRSS2, USP6, ZFHX3
Column: 12920_2019_504_MOESM6_ESM.xlsx-ohrm_emca_proportion_297-VEP_symbol

Paper: PMC6499978
